Gene lists read by software from the paper's tables and supplementary files (Rummagene). Names were converted to human gene symbols, whatever the organism studied; row order is not kept.

Genes (2297): RTN4R, CTRB1, DMPK, CDKN1A, GPR150, ATP2C2, MAPK1, CHRNA5, MTNR1A, NPY1R, NOS3, KCNJ11, SORD, CTSH, GNRHR, ACACA, KCNQ1, DDX3X, ERCC5, RIPK4, CA1, OR2T34, OR10K2, ITGA2B, CNGA3, KCNE1, PTGDR2, PTGIR, KCNH6, PSMB6, CDC42BPA, CYP1A1, ATP1B2, KLHL7, MAP4K3, CCNA2, LPAR2, GUCY2D, NOD2, CCNA1, CYP20A1, ERBB3, SLC22A16, SLC12A2, CTSL, TRPM4, SLC29A3, KLHL4, PARP1, MAP2K6, ICMT, DLD, MAP2K4, CYP26B1, ATP1A1, CA2, CNGA4, LPAR5, TNFRSF1A, MME, CDA, TUBA4A, MAP4K2, NEK8, CEL, CACNB3, PXDN, ADAM9, ERN1, GABRG1, NLGN4X, PTP4A1, F12, CDK8, MAOB, TRPC5, CSF1R, STK38, SIK1, CELA1, GRIA2, SLC47A2, CDC25A, VN1R2, ADORA2B, MRGPRX2, AURKAIP1, CYP4F11, DGAT1, KCNK9, KSR2, HSPA1B, GRM6, KCNS1, ITGAV, PTPN12, FKBP2, CHRNB3, PTH1R, CPT1A, GPR161, PTP4A2, SMN2, ADA, FLT3, CACNG4, PRKG1, TRHR, DCPS, OR51E1, CYP2S1, KLHL1, GHSR, LRRC4C, NCOR2, CYP4F12, MRGPRD, CCR8, MAP3K12, STK4, BRD2, KCNJ3, ABCC6, HTR3A, SLC5A3, PRKCB, COQ8A, SLC6A7, TLR9, OR1L8, BMP1, KCNK2, ATM, SLC6A14, OPRD1, LRRC55, LDHA, GRPR, AMPD1, PKN1, GLRA1, DSTYK, CSNK1D, PIK3R4, SLC22A9, ALOX12, HLA-A, GRIN3A, MPI, CDK3, OR2T10, NLGN1, MPO, APEX1, BMP2K, PGD, TUBB2A, FKBP10, GSK3A, C1S, ADAM10, HCN1, TLR3, KCNK12, OR52B2, PSMB10, MMP13, DNAJA1, CTSF, NPFFR1, RBP4, CYP11A1, AZIN1, MCL1, GPR55, PDE4A, SYK, BCL2L10, OGA, TPSAB1, NR2E1, SMS, MC1R, EPHB4, ANKK1, BACE1, MMP15, CYP3A43, ADORA3, DPYD, NR1I2, LPAR3, MAP2K1, PSMB9, LGR6, PKLR, NAT1, LNPEP, LINGO2, CPN2, NR4A1, TUBB1, NEK1, OPN1LW, DAPK1, GPR6, BCL2, CCNE2, CDK7, HCRTR2, NEK9, ITGB8, LRIG3, GPR62, F2RL2, CACNB2, LMTK1, PDE4C, CHRNB4, TUBB3, GFER, KDM5C, TAAR5, HTR3E, CYP2C8, SPEG, CFTR, BCHE, SLC6A4, AREG, CYP3A7, SOAT2, MAP2K7, MAP4K5, ITGB7, IGFBP2, ACVR1, CCRL2, KCNK5, CALM1, CACNG6, SENP7, PTGER3, ADH5, MYLK2, MYLK, BRCA1, CYSLTR1, PTPRC, CACNB4, RAB9A, PDE3B, ISLR2, ATG4B, MAOA, LIPJ, ABCC11, ABCA3, CAPN1, CYP11B2, CHRM5, TAAR8, ABL2, F11, RAD51, DCK, P4HB, OR1J2, IRAK4, GPR37L1, LRTOMT, SLCO4C1, ITGB4, TRPV5, BRSK1, PDE7A, PSMA8, HDAC8, SLC6A11, KBTBD2, CCNE1, FKBP7, GABRA6, SRD5A2, MAP3K10, ADAM17, CYP2E1, FKBP6, P2RX5, TDP1, CCR10, PAMR1, EPHA4, FUCA2, IGFBP6, UGCG, OR2T5, PIM2, PLK3, OR51E2, PTPN11, MAN1B1, CDK2, PDCD4, OPN1SW, HNF4A, RXFP4, RGS12, KCNK6, CYP27B1, MAPK3, GPR18, SLC22A15, ODC1, EDNRB, CYSLTR2, MAPT, OR2V2, EPHA1, FFAR2, TXNRD2, METAP1, MAP3K2, MTTP, TAAR2, PTGS2, GPR135, PGA4, MAPK8, PGGT1B, GGCX, ADH4, NR2F2, CHRNA3, NOS2, BMPR2, TNFSF10, HTR5A, RPS6KA4, CPM, ABCC2, KCNH4, ACKR3, PTGDR, KCNJ12, SLC1A1, LIPN, CASR, HSD17B1, P2RX7, PRLHR, STAT3, PROZ, NPY2R, PDGFRA, LHCGR, SREBF2, ESRRB, TSPO, SLITRK4, CTSS, ABCC10, MAP3K6, MMP25, KDM2A, ACP3, TUBE1, VDR, KMT2A, OR5AS1, GIPR, PSMA5, GRID1, MANBA, CILK1, P4HTM, PIK3C3, KLHL25, KCNJ2, GPR50, NNMT, GABBR2, BIRC5, ENGASE, IGF1R, TPH2, TUBA3C, BRD3, ADAM12, VRK2, MRGPRX1, PPOX, ABCC4, TNKS, NEK5, ACP1, DIO3, CXCR1, KCNH7, TLR2, CLCNKB, OR11A1, CASP7, TEC, SLC18A2, ALOX15, CHRM4, OR2T29, SRPK2, OTC, KLHL3, RPS6KL1, TGM2, RRH, TUBAL3, SCN5A, CAMK2A, STK40, GABRR2, RORB, DPEP2, GPR31, KCNC4, FFAR3, FNTB, SFRP1, NPBWR1, MTAP, HRAS, ABCC1, TRPV6, TYMP, KCNS3, PDE6B, LRRTM3, GPR27, DPP10, CCL5, P2RY2, STAT5A, CAMK1G, TRPM5, APH1A, ROCK2, EPHB6, KCNMA1, GPR78, TGM3, ATP4B, CDK10, CYP1B1, DRD4, SLC2A1, HTR1E, CDKL5, TUBA3D, KMO, SLC29A2, KBTBD6, AVPR2, CCR3, TGFBR1, ATIC, HTR4, NTRK3, EHMT2, CCR9, KCNG4, OR4A16, DDC, ADRB2, LTA4H, HSD17B10, RECQL, FAAH2, AURKB, KCNA1, ITGB3, HTR1F, CIT, LAP3, GABRB2, SLC12A6, LPAR1, RAF1, YES1, JAK2, CASP1, GPR19, TUBB, MLNR, ADRB3, PSMA7, KCNK4, KCNA3, GRIN2D, PRKAA1, PRKACA, NLGN3, EIF2AK3, SLC5A4, NAAA, KCNK13, LIPE, NR1H2, MET, AKR1A1, SOAT1, RPS6KA3, PTGER1, GRM1, GRIK4, MAP3K21, CDK14, CHEK2, CHRNG, VKORC1L1, NPR2, ADRA2B, POLD1, PIK3CA, MAP4K1, PDE7B, LPA, SRM, SCN7A, ACKR5, S1PR5, MPL, PAK1, SLC12A5, TAOK3, TLR10, DCT, CACNA2D2, RCE1, TGM1, CTSD, ABCA2, KLK1, ALDH1B1, TPH1, CHADL, GUCY1A2, KLHL38, CDK11B, PBK, TRIB3, RNPEP, SERPINC1, SLC22A10, DPP8, RYK, MKNK1, TNNI3K, CCND3, CYP2F1, EPHA3, TRPV3, MIF, ADAM33, PIK3C2A, PEPD, NEK7, MCHR1, HNRNPA1, ALDH4A1, EPHB2, MASTL, OBSCN, PLA2G6, STK32A, MOK, CHRFAM7A, DIO1, KCNN1, SMO, VKORC1, IDO1, GMNN, FNTA, PDE10A, ACVR1B, ABCB1, GPR142, MAP3K13, CNGB3, NAPSA, AR, MST1, CALM2, KCNJ9, IDE, BMPR1A, CLCN2, CNGB1, PTPRS, TNF, ITGA4, CHRNB1, KBTBD11, NR3C1, GPR87, MAK, S1PR1, ADCY1, FPGS, NCSTN, MAPKAPK2, OR1A1, C8orf44-SGK3, KCNA7, DYRK1A, EIF2AK1, SLC9A3, GPR4, AXL, OR10P1, AHR, PLA2G5, SLC1A3, MAST4, PTBP1, ATP2A2, CYP2D6, CYP3A4, NR1H4, SCN1A, CXCL8, SIRT1, CDK12, GPR26, GUCY1A1, CCND2, AOC1, FGF1, THRB, NMT1, GCGR, CYP46A1, CACNA1A, HSP90AA1, FKBP9, NPFFR2, MKNK2, ALDH5A1, DNMT1, CHAT, CYP24A1, PROKR2, CATSPER3, STYK1, KDM1A, ITGB2, PDE1C, KCNH2, RYR3, CRHR1, PNP, GCLC, CHRNA9, GRIN1, F7, PIP4K2C, PTGER4, CDK6, DAGLA, WEE2, KCNA4, PKD2, GPR176, SLC12A9, MLX, SV2A, OR1D2, SLIT1, TESK1, GAPDH, PLA2G2F, TNK2, KCNQ2, CACNG2, OR4K17, NAALAD2, FKBP11, GPR183, MAPK6, ULK2, GRK3, PDF, GABRB3, SLC9A1, CLCN3, HTR2B, GPR34, LRG1, ALOX12B, OPRL1, ETNPPL, KIT, ABCA4, CYP2B6, SRPK1, PGA3, CDK5, CCND1, KLHL24, GRIN2A, MAP3K1, RPS6KA1, HDAC1, P2RY10, ALOX5, OPN1MW2, CLCN1, CDK9, HSP90B1, SCN4A, SV2B, TPBG, HCN4, NGFR, CACNA2D1, ALOX15B, SLC15A1, KLHL2, KCNJ6, GHRHR, HIPK3, PRCP, VCP, AKR1C3, VN1R1, PRKCH, KCNJ8, MAPK15, FAP, HPRT1, ASIC3, OR4D9, GPR42, GRIK1, WDR5, EP300, PTK6, SCN2A, PRKCE, CTNNB1, EGFR, AKR1C2, KLHL8, P2RX4, EHMT1, GPR141, OR4F17, LIPA, WNT3, KCNK18, FGF2, LDHB, ALDH1A3, CHRNB2, LARS1, GSTP1, EGLN1, MRGPRX3, PAH, PPM1B, KBTBD8, DRD1, CPT1B, HNMT, CHRNA4, TOP1, PPARG, CHIA, TKT, STK38L, GPR84, TESK2, GABRB1, HTR7, P2RY14, ALDH1A1, CYP4X1, OR4F5, UBA6, BCR, ITGB1, KHDRBS1, KLHL21, CDK20, ELOVL3, CES1, SLC6A18, KYNU, ALDH6A1, PDE6H, PDE1B, BTK, SLC22A4, DOT1L, MCOLN3, NTSR2, RPS27, GRIN3B, SLC22A6, PTGS1, PYGL, ATP2C1, PARP4, TLR7, NR2C1, HGFAC, FER, KLHL23, SLC16A1, AKT1S1, IRAK3, FLT1, PLAT, F3, PAK6, HRH4, CASP6, ABAT, C3AR1, TNNC1, RGR, CPS1, PPME1, SLC22A8, SCD5, ATR, KCNT1, KLHL33, RYR2, TSSK4, AKT3, GPR32, MAPK12, OXSR1, BCL2L2, GANC, UCHL1, CPA1, HPSE, TXNRD1, ZAP70, PIK3CB, PADI1, ADCYAP1R1, HPGD, OR4K15, GPR3, FOLH1, NLRP3, GPR21, CHRNA7, MGLL, AMHR2, NQO2, PDE9A, FGFR4, TOP1MT, CREBBP, KLKB1, NPY5R, SLC6A12, CA9, ZACN, AMPD3, LPL, RXRG, PIK3CD, IGFBP1, TAOK2, RTN4RL1, GALR3, PTK7, CA3, QPCT, RIPK2, CSNK2A1, TRPM2, HASPIN, CLCA1, CISD1, EPHA5, HCAR3, HDAC5, HSD11B2, GPR171, TRPV2, HTT, TTK, SUV39H1, TLR4, IKBKE, PSMA3, NEK4, NT5E, CLCA4, SMG1, HIF1A, DCLK1, ABCA12, AOC2, P2RX1, GBA1, CAMKV, PRSS3, KCNA5, HTR3D, USP2, MAP2K5, CALCR, EIF4E, F10, MMP3, USP7, GFPT1, KCNJ14, SIRT2, HTR2C, ITK, CASP9, ENPEP, TBK1, TACR1, GABRA2, NOS1, CXCR4, MAN2B1, BUB1, PARP2, MLYCD, PSMA6, PDK1, MARK1, RYR1, TRPC7, OR1C1, KEAP1, NEK10, KALRN, ALDH9A1, NR0B2, TRPC3, ULK3, HSD3B7, FKBP1B, TK1, KCNH8, EIF2AK2, GRIA4, GPR83, GPR162, PNLIPRP1, OR14J1, NPPA, TGFB1, CTSZ, GRIK5, HDAC3, DYRK1B, MMP17, NLGN4Y, HIPK4, CYP2W1, ASIC5, PPARD, TUBA1A, LSS, TRPM6, NTRK1, LCK, TLK1, PPARA, GABRA1, ALDH1L2, L3MBTL1, PIP4K2B, LGR4, TK2, CCR2, GPR149, MAPK11, MERTK, KLHL6, GALR2, TRPC4, PEAK1, TNIK, TUBB8, KCNC1, S1PR3, GPR12, USP47, MDM2, PLA2G7, NAE1, CYP2J2, KLHL36, HSD3B2, HSD11B1, CPN1, PROKR1, PLA2G2D, AVPR1B, VCAM1, NEK11, PIN1, TRPM8, GRID2, DPP7, CYP2C19, PAK2, ITGB6, MGAM, CES3, SLC12A4, CHRM3, HTR3B, SCNN1G, CACNA1C, EDNRA, SNRK, TTR, KCNQ3, SRPK3, NLGN2, CACNA1H, TP53, GABRP, KLHL10, ATP1A4, ERN2, PLA2G2C, GRK2, SLC27A4, OR13J1, SV2C, CACNA1F, COMT, LMNA, KCNU1, TLR5, LATS1, RIOK3, P2RY12, JAK3, PLA2G1B, TYMS, ADRA2C, FYN, GRIK3, KBTBD12, DPP6, GPR20, ACHE, CHEK1, NR2C2, CAMK1D, CYP4F2, TNK1, GPR119, MAP3K4, MRGPRG, CES2, FGFR3, GUCY2C, FKBP4, PDGFRB, CCNH, ABL1, TAAR6, KCNK17, PNLIP, EPHA8, GRIN2B, ADORA2A, EPHA2, PIM3, CNGA1, PTPRG, YWHAG, BMP4, HCN3, PSMA1, S1PR2, TYR, PRPF4, TGM6, GABBR1, GABRA4, LRRC17, KCNC3, CAMK2G, HIPK1, PAK5, EBPL, CYP2R1, GALE, SLC12A1, TRPM7, PSEN1, PCK1, PSMB1, PSENEN, SLC6A8, TPMT, MAPK9, SGK2, CYP2C18, PDE6G, PRKCQ, TUBA1C, HIPK2, SLC22A24, MMP14, PTPN2, HDAC11, GAK, HTR2A, HDAC4, ALOXE3, STK36, PDE6D, CYP4A11, NPY4R, CDC25C, PLK2, F2RL3, AHCY, STAT5B, SMPD2, ROS1, GABRG2, ABCC3, ADH6, CCR4, PRSS12, SLC29A1, APOBEC3A, EPHX2, NR5A1, TUBB2B, CYBB, ALDH16A1, RIOK1, OR4C16, CA4, CACNG5, STK25, GLA, SHH, CDC42BPB, KLF5, FPR3, WNK3, MAST3, PREP, TIE1, NR6A1, ATF1, CDK4, KCNS2, CTSB, NFKBIA, PDE8A, FABP1, TAAR1, HTR1A, ATP2A3, BMPR1B, MRGPRX4, IRAK2, SQLE, SMAD3, GRK6, PSMB3, KCNH5, MTNR1B, MMP1, NPBWR2, CDC7, ATP2B2, FEN1, CPT2, SSTR4, TAOK1, ACVR2A, SLC6A16, SBK1, GPR63, SENP8, HNF4G, SCARB1, NOX4, CARM1, MAP3K5, NOX5, CSNK1G1, PNLIPRP3, HDC, ALPG, CYP17A1, MARK3, KLHL26, MAP2K2, SLC15A2, DPEP3, TAS1R2, DHFR, PPID, ABCC5, CHRNA6, STK11, EIF2AK4, MMP26, PRKACG, TUBA8, GC, PIK3R1, NCEH1, ATP1B1, HAO1, PRKCG, LPAR6, TAB1, SLC6A2, PRKD2, PTPRA, SLC6A19, HDAC7, PDE3A, BRDT, KLHL20, SIK3, CYP3A5, TSSK6, QDPR, CNR1, SLCO2B1, KCND1, PIK3C2B, KCNT2, ME1, TPCN1, IMPA2, RPS6KB2, SLC5A9, EGLN2, PLA2G4B, NEK3, GPR152, CAMK1, CTSG, OR52M1, KCNV1, PDE6A, PRKG2, CYP26C1, JAK1, CYP2A13, TRIO, CASK, MAP3K14, RASGRP3, AMY2A, PIK3C2G, MMP19, GABRR3, TTL, OR2H1, CATSPER2, OR2T3, UHMK1, F2R, PDIK1L, GSR, IL4I1, AVPR1A, MCOLN2, KSR1, PSMB5, COXFA4, KCNK16, KLHL15, SENP6, MAP3K15, HSD3B1, TXK, SLCO1B1, P2RY1, ACVR2B, DRD2, RARG, EIF4A1, OR2H2, RORA, STK32C, GCK, ELANE, TAAR9, CCKAR, ECE1, PRKX, RB1, CACNA1G, STK32B, HSPB1, SLC11A2, FASN, TRPV4, KLHL22, LDLR, ACKR2, FSHR, LIPM, SRD5A3, NPR1, DDR2, NFKB1, SSTR5, FFAR4, KLHL40, BRSK2, F9, PARP3, FXYD2, KCNN4, PTPRB, RIOK2, RRM1, TTBK1, SLC5A1, CACNG7, DPEP1, GRIA3, CCR7, NR1D1, SBK2, G6PD, TGFBR2, CAMKK1, KCNB1, TRPA1, PDE5A, CLCA2, EPHB1, PRSS1, CLK2, HDAC9, PSKH2, NOX1, PSMB4, ATP6V1B1, EBP, CHRNE, ROR1, PTPN22, TUBB4A, SLC22A1, FFAR1, TNNI3, KCNK7, BCL2A1, PDE6C, FPR1, HABP2, PPIB, CTRC, DNMT3A, CCNB3, CYP4V2, MMP10, AKR1B1, CYP2A7, MRGPRE, FKBP8, CYP26A1, CDK11A, CAMK2D, PPAT, MAP3K8, ALDH3A1, THRA, GPR35, OR8B12, SLC18A3, ACR, TG, GALK1, CALM3, GABRG3, KCNG1, TSSK1B, MAS1L, ACE, KCNA10, PDE1A, CDK16, CYP2C9, DPP4, BCL2L2-PABPN1, IARS1, MAPK10, GABRQ, MAP4K4, NR5A2, PIK3CG, KLHL18, PLA2G2A, NPM1, SLC10A2, LIPF, MYO3A, REN, OPN1MW, MMP16, MYO3B, IRAK1, CYP1A2, CAPN2, HSD17B2, MC2R, PTPN13, CCNT1, SELP, AMPD2, CSNK2A2, DBH, ITPR3, AMY1A, OR1M1, CYP4F3, TBXAS1, CCR6, TPO, HCAR1, KLHL17, LTB4R2, TUBD1, CTSV, PDE4D, PNMT, RPS6KB1, BRD4, ERBB2, CA7, CNGA2, MAPK13, MAS1, GRM2, STK10, ESRRA, FGFR1, MMP20, TUBG1, GPR39, MYT1, DLK1, CES4A, UBA2, OXER1, ATP12A, CYP4B1, SLC12A3, FRK, PLG, LMTK2, MYLK3, ALPL, GRK5, CDKL3, KLHL13, SLC22A25, OR4K5, ENC1, SLK, HCK, KCNH1, KCNK3, CDKL2, RBBP9, RAPGEF4, PKN2, SERPINE1, DHODH, NR2E3, ABCG2, DYRK3, TERT, S100B, DAPK3, CDC42BPG, HTR6, MAP3K7, PTK2B, BPNT1, ALDH7A1, SLC22A17, ALDH8A1, TNNT2, RORC, P2RX2, POLE, KLHL29, CASP8, ADAMTS4, SLC27A1, KDM4E, MMP9, KCNF1, PLCG2, NOD1, ILK, STK17B, KCNH3, HDAC10, DHFR2, SCNN1D, OR1J1, DDR1, CACNA2D4, OPN4, PTPN1, RPS6KA6, NR4A3, CYP11B1, UCHL3, GGPS1, NIM1K, HSP90AB1, SDR42E2, ADRA2A, BCAT1, TEX14, GRIN2C, RNASEH1, ALB, SCNN1A, ABCA1, LIG1, WNK2, PSKH1, SNCA, CA8, HDAC2, PPP3CA, SPHK1, SLC6A15, P2RY4, SCNN1B, AAK1, MMP7, LYN, REV3L, WEE1, NRBP1, HSD17B7, KDM1B, SCN9A, GPER1, EPHA7, GPR174, PRKACB, STK35, KLHL28, FKBP14, EPAS1, GPR85, PSMB11, TUBB8B, EIF4H, ITPR1, PRKCA, CACNA1D, XBP1, LTK, KCNB2, CYP27A1, KLHL5, SLC6A3, PRKD1, PROC, GRK7, CACNG1, DAO, CES5A, SLC22A13, SHBG, SLC6A5, TRPV1, ENPP2, CBR1, CHRNA10, KCNC2, NRK, FDPS, PRKD3, SLC1A6, CDK15, IKBKB, PGC, KCNJ10, PRKCI, RARB, TNKS2, DAGLB, WNK1, TLK2, LRIT2, ATP1A2, CA11, NPSR1, FABP2, NMBR, CDKL1, STK17A, PKD2L2, HTR1B, SLC6A9, PSMA2, PRP4K, HCN2, LIPG, TLR8, PSMB2, ADH1A, PRKCD, TOP2B, STK39, GABRE, SLC22A11, DYRK2, CXCR3, CLCN4, GRK4, FKBP1A, ABCA13, MARK2, NMUR1, SLC5A2, LGR5, NAMPT, PLAA, BCL2L1, AGTR2, RAMP1, APP, MMP8, LTB4R, GPR88, CDKL4, CYP4Z1, CDK19, HKDC1, PTGES, F2, GABRA3, MITF, APH1B, LRRN3, ADAMTS5, PNLIPRP2, RIPK1, NR1H3, FPR2, HGF, GPR132, GPR17, ESR2, ERG, FLT4, PKD2L1, SLC22A2, PTAFR, P2RY13, LIPC, ADK, SRMS, FKBP5, STK3, LRRK2, IMPDH1, AMY1C, CACNG3, KIF11, SELE, GRM3, OPRM1, PHKG1, GLP1R, PLAU, LACTB, GPR151, TAS1R3, TYK2, CYP19A1, MELK, TTBK2, NR2F1, ABHD12, KHK, CYP4F22, SLC12A7, AURKC, GRM8, SCP2, FCER2, MC4R, F2RL1, ADH1B, FKBP15, HAO2, NSDHL, SLC22A5, MBNL1, CATSPER4, PKM, CDK5R1, TEK, HRH3, ALDH3B1, UTS2, SCN11A, SLC10A1, CYP2U1, ALDH1L1, KLHL27, PNCK, GPR52, PGR, ROCK1, RGS4, HUNK, S1PR4, CCR1, CA10, GGH, ABCC8, TUBG2, COQ8B, GPR173, KCNK1, ULK4, NPC1, RXFP1, CLCN5, SLC22A14, RHO, RXRB, CHRND, SLC1A7, SLC1A2, PIP5K1C, GABRD, AKT1, ADCY5, ADRB1, MRGPRF, GPR160, MMP27, RELA, TDO2, PPIA, BRAF, GPRC6A, ADAM8, RXFP2, NR4A2, XCR1, FUCA1, BHMT2, STK33, AKR1C1, CSNK1E, PI4KB, NUAK2, WNK4, GABRA5, GPR61, TSSK3, AOC3, CDK13, TTN, NEK6, PTPRZ1, ACVR1C, GART, ABCA7, CXCR2, ICAM1, ITGAL, LIPK, KCNJ4, ASIC1, NCOA3, MYLK4, PSMD14, ACKR1, GPR139, PLAUR, FLRT2, TBXA2R, TYRO3, MGMT, RRM2, GPR82, MAPK4, ARAF, CSNK1G2, ULK1, ELOVL6, YARS1, CTSC, BMX, PIP5K1A, KARS1, KDM4A, NLK, GPR65, GHRL, CAMK2B, PGA5, AMY2B, CNR2, ELAVL1, SLC22A3, KDR, ADRA1B, PSMB7, KLHL35, OXTR, PIM1, PSMB8, PYGM, CPB2, CACNA1E, BHMT, ADH7, PDE11A, PHF8, MOS, CCR5, IVNS1ABP, ACVRL1, PSMG3, CX3CR1, SI, CYP4A22, HPGDS, BLM, CAPNS1, BAD, GRM4, TACR2, CXCR5, LRRC26, CHUK, GLI2, HCAR2, MATK, POLA1, EGLN3, PDE8B, GPR37, GAN, CMKLR1, STAT1, PRKDC, CASP2, CACNA2D3, PLK4, OPN5, SLC6A1, MVD, CTSK, LIMK1, AGPAT2, PAM, MC5R, GLB1, SCN8A, GAA, ANPEP, PTPRF, CDC25B, TACR3, HSD17B3, CLK4, GSTA1, ALK, APOBEC3G, EPHA10, TUBA3E, STKLD1, CPB1, PTK2, UPP1, GANAB, FABP4, TRPC6, DCLK2, F13A1, MAPKAPK3, PTGER2, HRH2, RPS6KA2, CACNB1, ALDH2, XIAP, TH, PDPK1, SSTR2, CHRNA2, NTSR1, KCNJ16, TUBB6, NOTCH1, INSRR, KISS1R, KCNJ13, HTR3C, IMPA1, AMD1, PLA2G4A, ADH1C, CACNA1S, ADRA1D, DNPEP, SIGMAR1, ST14, GRK1, CACNG8, NR2F6, KCNK10, PORCN, GPR33, ADORA1, DYRK4, OR7G2, ATP2B3, PHKG2, ALDH1A2, TOP2A, PLD1, LATS2, SLC22A31, GPR146, ATP4A, UGT2B7, CSNK1A1L, LIMK2, ESR1, PRKAB1, TSHR, MCHR2, MMP21, BLK, P2RX6, BIRC2, PXDNL, MAP3K3, FAAH, TRAP1, FKBP3, SCYL2, LMTK3, ABCB5, CSNK1G3, KBTBD7, LRRK1, APLNR, ACKR4, ATP2B4, P2RX3, CYP2A6, SAE1, PLA2G2E, MAP3K9, C5AR1, GLO1, AKR1B10, FKBP1C, GBA2, ATP1A3, PKMYT1, AMY1B, RPS6KA5, DBF4, BRS3, FGF16, AKT2, PLA2G10, SVOP, KCNJ1, KCNJ5, MGAM2, RXRA, MINK1, MCOLN1, MBTPS1, TRPM3, AGTR1, CPA3, EEF2K, GLRA3, OPN3, INSR, SSTR1, CSK, KLHL9, DUT, LRRC4B, MUSK, HLCS, NMUR2, FLRT1, CDC42, KDM4C, ABHD16A, GLUL, OR2B11, KLK3, SRD5A1, CALCA, TXN, RARA, BACE2, SCN3A, EPHA6, NR1D2, GABRR1, GPR101, ALOX5AP, THPO, SMN1, SLC6A20, CAMK4, FES, CYP51A1, HSPA5, CDK17, CA6, PADI3, HTR1D, ITGB5, C1R, UBE2N, CCKBR, NR0B1, CHRNA1, HSPA1A, TRPM1, CACNA1B, KCNN2, CA13, APOB, IGFBP4, IGFBP5, SLCO2A1, KCNV2, TRPC1, GPR15, CMKLR2, BUB1B, CTDSP1, KCNG3, PRKCZ, PSMA4, SIRT3, GUCY2F, TPCN2, ATP2A1, PRMT3, CA12, CLCNKA, CASP3, CXCR6, GPR68, SLC6A6, PASK, SELL, C5AR2, ABCC9, PAK4, XPNPEP2, TYRP1, CA5B, MAPK14, P2RY8, SLC5A11, GZMB, PAK3, POLB, KCNN3, PLD2, PMP22, SLC5A10, SCD, XDH, UTS2R, ESRRG, MAP3K20, SLC22A7, DCLK3, VRK1, GPR45, ACLY, STK24, ABCC12, GPR153, MST1R, SGK1, TUBB4B, PKN3, GPR75, GSK3B, GPR148, JUN, CHRM1, RRM2B, GPBAR1, PSEN2, P2RY6, SIK2, PDE4B, CMA1, FBP1, KCNK15, KCNQ5, CLK3, FDFT1, MTOR, ITPR2, DRD5, KCNG2, IKBKG, PRKAA2, CHRM2, PDE2A, ADAMTS1, DAPK2, FARS2, CYP21A2, KLHL12, CDK1, SLC22A12, ADRA1A, DUSP3, GRM5, KCND2, DKK1, CDK18, GPR22, MAP2K3, LPAR4, SLC6A13, GALR1, HCRTR1, ERBB4, AADAT, APAF1, HRH1, SVOPL, AOX1, SUCNR1, OPRK1, HMGCR, LRRC4, PPP1CA, TAF1A, MC3R, KCNA6, ROR2, ATP1B3, TAS1R1, GSTK1, CLK1, IGFBP3, NQO1, MARK4, MLKL, GPR25, PINK1, GRIA1, PRF1, EPHB3, NPC1L1, SDR42E1, HPD, CA5A, DDO, GLRB, PLK1, NR3C2, MMP2, CTSE, KAT2B, STS, OR10A5, G6PC1, SGK3, PHOSPHO1, CCNB1, FGFR2, GLRA2, CAD, EPX, NEK2, HBB, GUCY1B1, CCNB2, SLC47A1, TMPRSS11D, HDAC6, ITGA5, GRM7, SLC18A1, FOS, TXNRD3, BDKRB1, STK26, NUAK1, ALPI, NTRK2, PTPN7, KLHL32, SF3B3, MAPKAPK5, SCN10A, CAMKK2, PAOX, MAST1, CALCRL, ITGA2, SSTR3, PPP5C, CACNA1I, MMP24, TARS1, STK16, TSSK2, SBK3, RET, CTSA, MMP11, STAT6, CETP, KCNJ15, UMPS, KCNQ4, KLHL30, MAP3K11, KCND3, FGF18, SRC, DPP9, AXIN2, GRIK2, CATSPER1, METAP2, KCNA2, NISCH, RIPK3, BDKRB2, OR8H3, NGF, ACE2, TUBA1B, BIRC3, NR1I3, MAPK7, FGR, PTGFR, GPD2, IMPDH2, MAP3K19, QRFPR, OXGR1, ACACB, SLC5A7, CA14, DRD3, FGF4, DNMT3B, ABCB8, MAST2, SLC6A17, AURKA, DHCR7, CSNK1A1, RXFP3
Column: 40164_2025_738_MOESM1_ESM.xlsx-Druggable_genome-Gene

Genes (12): PDIA3, DDIT3, GAPDH, TNFRSF10B, CDH1, CALR, PDIA6, CCN2, HSPA5, VIM, CANX, RAC1
Column: 40164_2025_738_MOESM2_ESM.xlsx-Sheet1-Gene

Paper: PMC12781425
